Paper: PMC5735319
Source: Rummagene, which extracts columns of genes from supplementary tables. Genes are given as human symbols even where the study used another organism, and not in the table's order.

Column: BMRI2017-7479523.nxml--Gene_ID
Caption: ranging from 1.12E − 21 to 2.04E − 10, most mRNAs had immunological functions (**Table 4**)  Properties of immune-related genes in the top 10 obviously differentially expressed mRNA transcriptsTNFAIP3FOSBEHMT2KRT6CDOCK9MYH10DEFB4AIQGAP1PHYHIP
Genes (27): AGAP1, AKR1B10, ANO2, CADPS, CCDC125, CEMIP, CHD1L, DCHS2, DEFB4A, DOCK9, DSC2, EHMT2, FOS, FOSB, IQGAP1, ITPR1, KLF11, KRT6A, KRT6C, LCE3E, MIDEAS, MYH10, ORC4, PCSK1N, PER1, PHYHIP, TNFAIP3

Column: BMRI2017-7479523.nxml--Gene
Genes (9): DEFB4A, DOCK9, EHMT2, FOSB, IQGAP1, KRT6C, MYH10, PHYHIP, TNFAIP3
